Paper: PMC9528698 (part 15 of 51)
Source: Rummagene, which extracts columns of genes from supplementary tables. Genes are given as human symbols even where the study used another organism, and not in the table's order.

Column: NIHMS1835045-supplement-Supp_table_21_10.xlsx-RBM20_control-Gene
Genes (230): ACSM1, ACSM3, AFF3, AGMO, AKT3, AOPEP, ARHGAP10, ARHGAP26, ARHGEF26, ARL15, ASAP1, ASPN, ATAD2, ATOSA, ATP10A, ATP10D, ATP9A, BACH2, BICD1, BMP5, BTG2, C1orf105, CARMIL1, CCDC102B, CCDC28A, CCDC68, CCN2, CCND3, CDH11, CERS6, CFH, CHAD, CHST7, CLMN, CNKSR2, COBLL1, COL4A1, COL4A2, COL4A3, COL4A4, COL8A1, COLGALT2, COMP, CORIN, CPLANE2, CRIM1, CRPPA, CSRNP3, CTDSPL, CYP19A1, DDAH1, DOCK5, DOCK9, DYNC2LI1, EDIL3, EDNRA, EEF2K, ELAPOR2, EMB, EVL, F2R, FAM186B, FAP, FCHSD2, FGD4, FGF14, FKBP5, FMNL2, FN1, FOSB, FOXO3, FOXP1, FRZB, GLRX, GLS, GLYATL2, GNAI1, GNB5, GPCPD1, GPM6B, GPR88, GPT2, GRB10, GRIA1, HEG1, HEY1, HLA-DMA, HPS3, HS3ST1, HS3ST3A1, HS6ST2, HTR4, ICA1L, IFT140, IGFBP2, IL11, IL16, IMPA1, IQGAP2, IRAK3, IRS2, ITGA1, KALRN, KCNAB1, KCNMB4, KDM7A, KIF13B, KIF5C, KLF12, KLF2, KLHL29, LAMB1, LCA5, LDLRAD4, LTBP2, MAMDC2, MAP1B, MAP2, MED13L, MEGF6, MEOX1, MEOX2, MERTK, MICAL2, MIS18BP1, MKRN2OS, MME, MOB3B, MTSS1, MTUS1, MUSK, MXI1, MYO1D, NAA11, NCKIPSD, NDST4, NLGN4Y, NNAT, NOX4, NPAS3, NPPB, NRG3, NRXN3, OGFRL1, OMD, PALM2AKAP2, PCDH1, PCOLCE2, PCSK6, PDE7B, PDZD2, PDZRN4, PEAK1, PENK, PER1, PI16, PIK3R1, PLB1, PLCB4, PLCE1, PLEKHA2, PLEKHH2, PLSCR4, PLXDC2, PLXNA2, POSTN, PPP1CB, PRKX, PRR16, PTPDC1, PTPN13, PTPRG, PWWP3B, QPCT, RADIL, RAPGEF2, RAPGEF5, RASAL2, RFTN2, RGCC, RNF115, RNF144A, ROR1, RUNX2, SAMD5, SEPTIN11, SERPINE2, SESN3, SEZ6L, SFRP4, SGIP1, SH3RF3, SHOC1, SHROOM3, SLC10A6, SLC15A2, SLC9A7, SMOC2, SNCAIP, SORBS1, SORT1, SOX8, SPRED2, SSX2IP, STK17B, SULF1, TBC1D1, TDRD10, TENM4, TGFB2, THBS4, THSD4, THUMPD1, TIPARP, TMEM132C, TMEM204, TNS3, TOP6BL, TPD52L1, TSC22D3, UACA, USP53, XPO1, ZBTB16, ZFAND5, ZFHX3, ZNF704, ZNF844, ZPLD1, ZWINT

Column: NIHMS1835045-supplement-Supp_table_21_10.xlsx-TTN_control-Gene
Genes (352): ABLIM1, ACP6, ACSL1, ACSM3, ACTA1, ACTC1, ADAM21, ADAM23, ADD3, ADGRD1, ADRA1B, AFAP1L2, AFF3, AGMO, AKAP13, AKT3, ANO1, ANOS1, ANXA3, ANXA5, AOPEP, APBB2, ARHGAP10, ARHGAP18, ARHGAP26, ARHGEF26, ARL15, ARL17B, ASAP1, ASAP2, ASCC3, ASPN, ATG10, ATOSA, ATP10A, ATP10D, ATP9A, BACH2, BICD1, BMP4, C18orf54, CADM1, CARMIL1, CCDC102B, CCDC171, CCDC28A, CCDC68, CCDC7, CCDC80, CCN2, CCND3, CCNG2, CDH11, CDH2, CDK8, CERS6, CHN1, CHST7, CLASP1, CLEC3B, CLMN, CMYA5, CNBD1, CNKSR2, CNTRL, COBLL1, COL4A1, COL4A2, COL4A4, COL6A6, COL8A1, COLEC12, COLGALT2, CRACD, CRPPA, CSAD, CSRNP3, CTDSPL, CYP1B1, DDAH1, DNAJA4, DOCK5, DOCK9, DRC8, DST, DYNC1I1, DYNC2LI1, EDIL3, EDNRA, EEF2K, EFHD1, EIF4E3, ELAPOR2, ELF1, ENC1, ENOX2, EPHA3, ERRFI1, ESYT2, EVI5, EXT1, F2R, FAM117B, FAP, FGD4, FGF14, FHIT, FKBP5, FMNL2, FMNL3, FN1, FNIP2, FOXN3, FOXO3, FOXP1, FRZB, GAP43, GLIS1, GLYATL2, GNAI1, GNB5, GPBAR1, GPCPD1, GPM6B, GRB10, HAPLN1, HEG1, HES4, HEY1, HMGCLL1, HPS3, HS3ST1, HS3ST3A1, HS3ST3B1, HTR4, ICA1L, IFT140, IGF1R, IGFBP2, IGFBP5, IL16, IL1RAPL1, IMPA1, INPP4A, INPP5A, IQGAP2, IRAK3, IRS2, ITGA1, ITGA10, ITGB5, ITGB8, ITPR3, KALRN, KANK1, KCNAB1, KCNQ3, KDM7A, KIF13B, KIF5C, KIRREL3, KLF12, KLF2, KLHL29, KLHL3, LAMB1, LDLRAD4, LIPH, LMO7, LMX1A, LONRF2, LRMDA, LRP11, LRRC17, LTBP2, LUM, MAMDC2, MAP1B, MAP2, MB, MED13L, MEGF6, MEOX1, MEOX2, MFAP5, MICAL2, MME, MOB3B, MOXD1, MSANTD3, MTUS1, MUSK, MXRA7, MYEF2, MYH10, MYL2, MYO1D, NAA11, NADK, NAP1L1, NAV2, NBEA, NBPF9, NCKIPSD, NDUFAF6, NFASC, NFATC2, NHSL1, NIBAN1, NIN, NOX4, NPPA, NPPB, NRG3, NRXN3, OGFRL1, OMD, OSBPL10, OSBPL6, PCOLCE2, PCSK6, PDGFA, PDZD2, PDZRN4, PEAK1, PHACTR1, PHF21B, PHIP, PHLDA1, PI16, PIK3CA, PIWIL4, PLA2R1, PLB1, PLEKHA2, PLEKHH1, PLEKHH2, PLSCR4, PLXDC2, PLXNA2, POC1B, POSTN, PPM1B, PPP1CB, PPP2R2B, PREX2, PRICKLE2, PRKCE, PRKX, PRPS1, PRR16, PTPDC1, PTPN13, PTPN3, PTPN9, PTPRE, PTPRG, QSER1, RAB11FIP3, RAB40B, RAB8B, RADIL, RAMP2, RANBP17, RAPGEF2, RASAL2, RBPMS, RCSD1, REPS1, RFTN2, RGCC, RHOBTB3, RIMKLB, RND3, RNF115, ROR1, RPS6KA2, RPS6KC1, SAMD5, SAMD9L, SDK1, SEPTIN11, SESN1, SESN3, SEZ6L, SFRP4, SGIP1, SH3RF3, SHROOM3, SLC22A15, SLC25A45, SLC41A2, SLC44A1, SLC46A3, SMOC2, SNCAIP, SORBS1, SORT1, SPATA18, SPINK13, SPRED2, SPSB1, SSX2IP, STK17B, STK39, SULF1, SUSD4, SVEP1, SWAP70, SYNE1, SYNPO2, SYTL3, SYTL4, TCP11L2, TENM4, TFDP2, TGFB2, THBS4, THSD4, TIPARP, TLL2, TM7SF3, TMEM131L, TMEM132C, TMEM144, TMEM204, TNC, TNS3, TOP6BL, TPM1, TRIO, TSC22D3, TTC39B, UACA, UBALD2, UNC13B, USP53, USP54, UTRN, VIPR2, WNK3, XG, ZBTB16, ZDHHC21, ZFHX3, ZNF365, ZNF385D, ZNF438, ZNF530, ZNF610, ZNF704, ZNF776

Column: NIHMS1835045-supplement-Supp_table_44_15.xlsx-control_LMNA-Gene
Genes (63): AGFG1, ANKDD1A, ARL4C, ASAP2, BASP1, BATF, CCL2, CCR1, CD226, CD55, CEMIP2, CLEC1A, CLEC7A, CLTA, CTSA, CTSB, CTSL, DAAM2, DLEU7, EIF4G3, ENPP2, ENTPD1, EXT1, FAM20A, FCGBP, FCGR3A, FLOT1, FPR1, FPR3, GABRA3, GARIN1A, GLRX5, GPR160, H2BC18, HIF1A, LGMN, LSAMP, MARCO, MKNK1, NAIP, NEURL2, NMRK1, NRP2, P2RY14, PCED1B, PCNX1, PLEK, PLEKHG6, PLTP, PRKCA, PTPN2, RNF150, ROR2, S100A8, S100A9, SDS, SPP1, ST8SIA4, TFRC, TGFBI, UBE2D4, VCAN, WDFY3

Column: NIHMS1835045-supplement-Supp_table_44_15.xlsx-control_PKP2-Gene
Genes (92): ABCG1, ABLIM3, ADAM28, ADAM9, ANKRD13D, ARID5B, ATF5, ATP2B1, BCL3, C9, CCDC200, CCL2, CCR1, CD209, CD226, CD55, CEACAM1, CEMIP2, CLEC7A, CLTA, CR1, CTSA, CTSB, CTSL, DOCK4, EEPD1, EIF4G3, ENPP2, FAM20A, FCGBP, FPR1, FPR3, FSIP1, GNA15, GNE, GPRIN3, H2BC18, HIF1A, HIVEP3, HMOX1, HPGDS, IGSF6, KCNK13, LGMN, LILRA2, LILRB1, LPAR6, LY96, MARCO, MKNK1, NABP1, NCKAP5, NEURL2, NMRK1, NPL, NRP1, NRP2, OLFML2B, PLEK, PLEKHG6, PLSCR1, PLTP, PPARD, PRKCA, PRR5, PTPN2, PTPRE, RAP2B, ROR2, RTF2, S100A8, S100A9, SERPINB1, SH3RF3, SLC16A7, SLC2A3, ST18, TBC1D9, TGFBI, THBS1, TIAM1, TLE3, TMEM163, TPM4, TPP1, VASP, VCAN, WDFY3, ZEB2, ZFP36L1, ZKSCAN4, ZSWIM6

Column: NIHMS1835045-supplement-Supp_table_44_15.xlsx-control_PVneg-Gene
Genes (29): ANK3, C4BPB, CCL2, CCR1, CD55, CLEC7A, CTSL, DAAM2, ENPP2, FCGBP, FPR1, H2BC18, HMOX1, LSAMP, MARCO, NCKAP5, NEURL2, PCED1B, PLEKHG6, PMP22, PPARD, PRKCA, RNF150, S100A8, S100A9, SH3RF3, THBS1, TMEM163, WIPI1

Column: NIHMS1835045-supplement-Supp_table_44_15.xlsx-control_RBM20-Gene
Genes (15): ABCA9, C4BPB, C9, CCL2, CEACAM1, CLEC7A, CTSL, ENPP2, FCGBP, HPGDS, HS3ST2, MARCO, NRP2, PLEK, RNF150

Column: NIHMS1835045-supplement-Supp_table_44_15.xlsx-control_TTN-Gene
Genes (111): ABLIM3, ADAM32, ANKDD1A, ANKRD13D, ARHGAP25, ARL4C, ATF5, BASP1, BATF, BCL3, C9, CABYR, CCDC200, CCL2, CD14, CD209, CD55, CEACAM1, CHST15, CLEC7A, CLTA, CR1, CREM, CTSA, CTSB, CTSC, CTSL, DAAM2, DNASE1L1, EEPD1, EFHC2, EIF4G3, ENPP2, EPB41L3, EXT1, FAM20A, FCER1G, FCGBP, FCGR3A, FGD6, FPR1, FPR3, FSIP1, GNA13, GPRC5B, GPRC5C, GRB2, H2BC18, HBEGF, HEG1, HIF1A, HIVEP1, HMOX1, IER3, IL4I1, IQSEC1, KIAA0232, KIFC3, LGMN, LRP1, MARCO, MPP1, NAIP, NAMPT, NEURL2, NIBAN2, NLGN4Y, NRP2, P4HA1, PCNX1, PEPD, PIM1, PKD1L3, PLAU, PLEK, PLSCR1, PLTP, PRKAG1, PRKCA, PROS1, PRR11, PRR5L, PSAP, PTPN2, RHOU, RNF149, S100A8, S100A9, SEMA4B, SIGLEC9, SLC16A7, SLC2A3, SLC38A7, SPP1, ST18, STARD8, TFRC, TGFBI, TGFBR1, THBS1, TMEM163, TPM4, TRIM32, TSTD2, TYMP, VASP, VCAN, WDFY3, WIPI1, XRCC4, YWHAH

Column: NIHMS1835045-supplement-Supp_table_35_12.xlsx-control_LMNA-Gene
Genes (146): ABCA7, ACACB, ACSL1, ACVR1C, ADAM28, ADIPOQ, AK5, ALDH1A2, APBB1IP, APCDD1L, APOD, AQP1, AQP3, ARHGAP20, ATP1B1, ATP6V1F, B2M, BAALC, BLOC1S4, BMPER, BTN3A2, C3, CACNA1C, CACYBP, CALCRL, CAVIN3, CCDC3, CCL2, CD44, CDH23, CDKL5, CFD, CHAF1A, COL3A1, CTSC, CYP1B1, DGAT2, DKK2, DOCK7, DRAM1, DYSF, EFNA5, EMB, EMCN, EPB41L4B, FAM110D, FAM167B, FASN, FTL, GABRG3, GNA14, GNG2, GPAM, GPD1, GPT2, GUCY1A1, HLA-A, HMCN1, HOXB2, HTR2B, IGF1, IGFBP4, IGFBP6, IL2RA, INHBA, ITGA8, ITM2B, KCNIP4, KIAA1755, KITLG, LEF1, LPCAT4, LRATD1, LRIG3, LRP4, LTC4S, MALL, MGST2, MLXIPL, MND1, MRC1, MRPL36, MTMR11, MYH6, NAB1, NAV3, NCF4, NGF, NTN1, NTNG1, OPCML, P2RY6, PARD6G, PCED1B, PDE10A, PDE4D, PERP, PIK3C2B, PIK3R5, PLA2G2A, PLAT, PLCG2, PLIN1, PLIN4, PPARGC1B, PPFIA2, PRADC1, PRKCB, PSMB9, PTGER3, PTGIS, RAP2B, RASGRP3, RDH10, RFX8, RNASE1, RTN4RL1, RTP4, S100A6, SAMD3, SBSPON, SCD, SEMA3A, SLC12A2, SLC16A7, SLC17A3, SLC2A9, SLC4A7, SLCO2B1, SMTNL2, SORCS1, SULF1, SULT1C2, THSD7A, TIMP1, TLL1, TM4SF1, TMEM100, TMEM108, TMEM144, TNFSF10, TRARG1, TRMT9B, VAMP8, VEGFC, WNT2

Column: NIHMS1835045-supplement-Supp_table_35_12.xlsx-control_PKP2-Gene
Genes (112): A2M, ABCA7, ACACB, ACSL1, ACTN2, ADAMTS1, ADAMTS9, ADRA1A, ANO1, APBB1IP, APCDD1L, AQP1, AQP3, ARL4D, BMPER, CALCRL, CD163L1, CD200, CD44, CDH23, CDK18, CFD, CHL1, CREB3L1, CTSC, CYP1B1, CYYR1, DHRS13, DIPK2B, DYSF, EFNA5, FASN, FTL, G0S2, GATA3, GIMAP7, GJA4, GNG2, GPAM, GPD1, GUCY1A1, HLA-A, HMCN1, IGF1, IGFBP4, IL1R1, IL2RA, INHBA, ISCA2, ITLN1, KCNIP4, KIAA1755, KIFC3, KITLG, LMO2, LRP1, LRP4, LTC4S, MALL, MEIS2, MLXIPL, MRC1, MRPL27, MTIF2, MTMR11, MYBPC3, MYH6, NBPF14, NCF4, NGF, NPY1R, NRXN1, NTN1, P2RY6, PIK3C2B, PLCG2, PLIN4, PLVAP, PPARGC1B, PRR5L, PSEN2, PTGER3, PTGIS, PTP4A3, RAMP3, RASGRF2, RDH10, RNASE1, RPS4X, RYR2, SBSPON, SCD5, SELENOP, SEMA3A, SLC16A7, SLC19A3, SLC46A3, SLC52A3, SMTNL2, TIMP1, TLL1, TMEM273, TNFSF10, TNNT2, TRAPPC3L, TTN, UBAC1, VEGFC, WNT9B, ZBTB7C, ZFTA, ZNF804B

Column: NIHMS1835045-supplement-Supp_table_35_12.xlsx-control_RBM20-Gene
Genes (31): BMPER, BTN3A2, CCL2, CNTN4, CYP1B1, DYSF, FASN, GPAM, GUCY1A1, IFI6, IFIT3, INHBA, MTMR11, NRXN1, NTN1, OPCML, PDE4D, PIK3C2B, PLA2G2A, PLIN4, PPFIA2, RTN4RL1, SCD5, SEMA3A, SMTNL2, SPRTN, TLL1, TNFSF10, TRIML2, VEGFC, ZFYVE19

Column: NIHMS1835045-supplement-Supp_table_35_12.xlsx-control_TTN-Gene
Genes (75): ACSL1, ADAMTS12, ADAMTS9, ADGRB3, AK5, AKAP19, ANGPTL4, APOD, ATP13A3, ATP1B1, BMPER, C1R, CALCRL, CCL2, CEMIP2, CFD, COL23A1, COL3A1, CTSC, CYP1B1, DKK2, DKK3, DOK5, DYSF, EMCN, EPB41L4B, F5, FBXO34, FTL, GABRB1, GNA14, GPAM, GULP1, HAS2, HIBCH, HMCN1, IL1R1, INHBA, LDB2, LDLRAD3, LEPR, LRP4, LSR, MED19, MEIS2, MEST, MGST1, MID1, NGF, NTN1, OPCML, PCDH15, PCED1B, PDE1A, PLA2G2A, PPEF1, PTGIS, RAB38, RASGEF1B, RUNX1, SCD5, SEMA3A, SH3GL2, SLC4A7, SOX5, SREBF1, SULT1A1, SULT1A2, THSD7A, TIMP1, TLL1, TM4SF1, TMEM108, TRIML2, ZNF804B

Column: NIHMS1835045-supplement-Supp_table_45_11.xlsx-LMNA_control-Gene
Genes (18): ACACB, ALOX15B, ARRDC3, CCND3, CHKA, CHPT1, CPM, CSGALNACT1, ELMO1, FKBP5, KCNMA1, MAN1A1, NHSL1, PDK4, SH3PXD2B, SORT1, TBXAS1, ZBTB16

Column: NIHMS1835045-supplement-Supp_table_45_11.xlsx-PKP2_control-Gene
Genes (8): CCL4, CPM, CSGALNACT1, FKBP5, LHFPL6, MAN1A1, PDK4, ZBTB16

Column: NIHMS1835045-supplement-Supp_table_45_11.xlsx-RBM20_control-Gene
Genes (5): ARRDC5, NPPB, SLC16A10, SLC2A5, THBS1

Column: NIHMS1835045-supplement-Supp_table_45_11.xlsx-TTN_control-Gene
Genes (11): CHPT1, CPM, CSGALNACT1, FKBP5, GLIS3, GRB10, MAN1A1, NHSL1, OGFRL1, PDK4, ZBTB16

Column: NIHMS1835045-supplement-Supp_table_44_16.xlsx-LMNA_control-Gene
Genes (82): ACACB, AHDC1, ALCAM, ALOX15B, AREG, ARHGEF10L, ARRDC2, ARRDC3, AUH, BNC2, CCDC7, CCND3, CD99, CELF2, CERS6, CHKA, CHPT1, CLEC4E, CPD, CPM, CSGALNACT1, DDIT4, DTNA, EGR1, ELL2, ELMO1, EVA1C, FAM117B, FGL2, FKBP5, FOS, GAB1, GALNT2, GCLC, GFOD1, GLIS3, GRB10, HBB, HECTD4, HERPUD1, INSR, LDLRAD4, LHFPL6, MAN1A1, MAP2K6, MITF, MS4A4E, MYL2, MYOM1, NHSL1, NLRP1, NUDT16, OGFRL1, PALLD, PAPOLG, PDE3A, PDE3B, PDE4D, PDGFC, PDK4, PER1, PKP2, PLXNA1, PRELID2, PRKCH, PSTPIP2, RAB31, RBMS3, RCAN1, RHOBTB3, ROR1, SH3BP5, SLC35E3, SRGAP1, SRGAP2, ST6GALNAC3, TBXAS1, TNNI3, TSC22D3, ZBTB16, ZDHHC14, ZNF189

Column: NIHMS1835045-supplement-Supp_table_44_16.xlsx-PKP2_control-Gene
Genes (120): A2M, AFF3, AHDC1, ALCAM, ALOX15B, APH1B, ARRDC2, ARRDC3, AXL, BICC1, C5, CCDC9B, CCND3, CD163, CEBPD, CELF2, CERS6, CHKA, CHPT1, CLEC4E, CPM, CSGALNACT1, DAAM1, DAPK1, DDIT4, DUSP1, ELL2, ELMO1, ESYT2, EVA1C, FAM117B, FAR2, FGD2, FGL2, FKBP5, FMN1, FOS, FOXN3, GAB1, GADD45B, GALNT2, GCLC, GFOD1, GLIS3, GRB10, GUCA1B, HBB, HDAC9, HECTD4, HERPUD1, INSR, KLF2, KLF9, LHFPL6, LIMD1, LINGO1, MAN1A1, MAP3K6, MEGF9, MRC1, MSI2, MT2A, MYO1E, NBPF26, NHSL1, NUDT16, OGFRL1, PAPOLG, PDE3B, PDE4D, PDGFB, PDGFC, PDK4, PKP2, PLS1, PMS1, PRKAR2B, PRKCH, PSME4, PSTPIP2, RCAN1, RGS1, RHOB, RHOBTB3, SDC2, SESN1, SH3BP5, SHMT1, SLC1A3, SLC35E3, SLC41A3, SMAP2, SMPD4, SPATS2L, SRGAP1, SRGAP2, SRGAP2B, SRGAP2C, SRGN, ST6GALNAC3, SUSD6, SVOPL, SYNE3, TBXAS1, TCF7L1, THRB, TMCC3, TRIM22, TSC22D3, TVP23A, TXN, TXNIP, USP53, WASHC2A, ZBTB16, ZDHHC14, ZFP36, ZNF706, ZNF737, ZNF846

Column: NIHMS1835045-supplement-Supp_table_44_16.xlsx-PVneg_control-Gene
Genes (26): ALCAM, ALOX15B, ARRDC3, BICC1, CLEC4E, CPM, CSGALNACT1, CTPS2, DCAF16, GLDN, IL13RA1, INSR, KCNMB4, MS4A4E, NHSL1, NLRP1, PDE3B, PDK4, S100Z, SIPA1L1, SLC35E3, SMAP2, SRGAP1, TSC22D3, ZBTB16, ZNF846

Column: NIHMS1835045-supplement-Supp_table_44_16.xlsx-RBM20_control-Gene
Genes (37): ALOX15B, AREG, ARRDC2, ARRDC3, CALCRL, CCDC7, CLEC4E, CSGALNACT1, DDIT4, DUSP1, ELL2, ERBB4, FAM117B, FGF14, FGL2, FOS, GFOD1, HBA1, IGF2BP2, INSR, KCNMA1, MT2A, NHSL1, PDE3B, PDE7B, PDK4, PLCB1, RETREG1, RHOBTB3, SDC2, SIPA1L1, SRGAP1, ST6GALNAC3, STAT4, TSC22D3, USP53, ZBTB16

Column: NIHMS1835045-supplement-Supp_table_44_16.xlsx-TTN_control-Gene
Genes (101): ABTB3, AHDC1, ALCAM, ALOX15B, ARL17B, ARRDC2, ARRDC3, AUH, BTBD9, C5, CELF2, CHKA, CHPT1, CLEC4E, CLTCL1, CPM, CSGALNACT1, DAAM1, DAPK1, DEPTOR, DGCR6L, DLGAP2, DTNA, ELAPOR2, ELL2, ELMO1, EVA1C, FAM117B, FAR2, FKBP5, FOXN3, GARNL3, GCLC, GFOD1, GGT7, GLIS3, GRB10, HBB, HDAC9, HRH1, IGF1R, INSR, JAZF1, KCNMA1, LDLRAD4, LHFPL6, MAN1A1, MB, MLIP, MS4A14, MS4A4E, MYL2, NAALADL2, NCOA3, NHSL1, OGFRL1, P2RY12, PALD1, PDE3A, PDE3B, PDE4D, PDGFC, PDK4, PHLPP1, PICALM, PLCB1, PMS1, PRKAR2B, PRKCH, PRUNE2, PSTPIP2, RASSF1, RCAN1, RHOBTB3, SARAF, SESN1, SIRT5, SLC19A2, SLC1A3, SMAP2, SNRNP70, SORT1, SRGAP1, SRGAP2, SRGAP2B, SRGAP2C, ST6GALNAC3, TBC1D1, TBC1D15, TBXAS1, TCP11L2, TNNI3, TSC22D3, TXNIP, USP53, WASHC2A, WNT5B, XYLT1, ZBTB16, ZNF630, ZNF846

Column: NIHMS1835045-supplement-Supp_table_12_2.xlsx-LMNA_control-Gene
Genes (150): ABHD2, ABTB2, AKTIP, ANKRD45, APPL2, ARHGAP26, ASIP, ATAD2, ATOSA, ATP13A3, ATRNL1, BAIAP2, BCL2, BICD1, BTBD8, C1orf21, C5AR1, CBFB, CCDC6, CFAP61, CHST3, CLEC16A, CLIC4, CLTCL1, COL23A1, COLQ, COTL1, CPEB4, CPNE8, CREB5, CRIM1, DAAM2, DHRS3, DLG1, DOCK1, DOCK5, EFCAB6, EIF2AK3, EMC10, EPB41L4B, EPHA4, EPHA7, EPN1, ETFA, FBXO42, FDPS, FKBP5, FNDC3B, FOXO3, FRMD4B, GABPB2, GFOD1, GREB1L, GRK3, HEG1, HEPH, HLA-DMA, HSPG2, IGF1R, IGF2R, ILDR2, INSR, INTS7, ITGA11, JAK1, KCNAB2, KCNJ3, KCNK1, KIFAP3, KLHL3, KLHL36, LDLRAD4, LRRC1, LRRCC1, MAP2, MATN2, MBOAT2, MCOLN1, MKNK1, MNS1, MPRIP, MTMR14, MXRA7, MYEF2, NCKIPSD, NEK3, NEURL1B, NFASC, NFATC2, NPPB, OAZ2, P3H2, PDE3B, PDLIM1, PDZD2, PHF21B, PIAS1, PIGC, PIK3IP1, PIP4K2A, PLCE1, PNMT, PPARA, PPM1B, PPM1E, PRICKLE2, PRRX1, PSMD8, PTCHD4, PTPN14, RANBP17, RASAL2, RBL2, RHOBTB1, RPS6KA2, RRAS2, SAMHD1, SETBP1, SHC4, SHQ1, SLC16A9, SLC43A2, SLC44A1, SLC6A6, SLC7A8, SLK, SMAD6, SMAD9, SOCS1, SPEN, SPOCK1, SPRED1, SRCIN1, SVIL, TANC2, TENM3, TEX9, TMTC1, UBR4, UNC80, UST, VCL, WNT9A, XPR1, YBX3, ZDHHC14, ZNF106, ZNF189, ZSWIM5, ZYG11B

Column: NIHMS1835045-supplement-Supp_table_12_2.xlsx-PKP2_control-Gene
Genes (187): ABCA8, ABHD2, ADGRL3, AKTIP, ALDH1A2, APPL2, ARHGAP26, ASIP, ATAD2, ATOSA, ATP2C1, ATRNL1, BABAM2, BCAS3, C1orf21, C5AR1, C5orf46, C6, CARMIL1, CBFB, CCDC57, CCDC6, CDHR3, CEP350, CEP43, CFAP61, CLSTN2, COL23A1, COP1, COTL1, COX10, CPEB4, CREB5, CRIM1, DAAM2, DHRS3, DOCK5, DPYSL2, ECHDC3, EDNRA, EFCAB6, EGLN1, ENAH, EPB41L4B, ESRRG, ETFA, EXT1, FAM227A, FBXO42, FKBP5, FNDC3B, FNIP2, FOXO1, FOXO3, FRY, GALNT18, GAS7, GBF1, GEN1, GPR137C, GREB1L, GRK3, GSPT1, GTF2H2, HACL1, HBA2, HBB, HEG1, HELZ, HLF, ICE2, IGF1R, IGF2R, INSR, JARID2, KCNAB2, KIF13A, KLHL3, KLHL36, KRABD5, LEPR, LMOD1, LRIG1, LRRC1, MAP2K5, MBOAT2, MFAP3, MKLN1, MKNK2, MRTFB, MT-CO3, MTMR14, MTUS1, MYO9A, MYSM1, NFE2L1, NPHP4, NPPB, OSBPL11, OSBPL6, OSBPL9, P3H2, PARVA, PCSK6, PDCD4, PDE3B, PDLIM1, PDZD2, PEX14, PGAP2, PHLDA1, PIAS1, PIK3R1, PITPNB, PLCE1, PPARA, PPM1B, PPM1E, PPM1K, PRICKLE2, PROS1, PRRX1, PRXL2A, PSMD8, PSME4, PTPN1, PTPN14, PTPN9, PTPRM, RANBP17, RASAL2, RERE, RHOBTB1, RNF115, RORA, RPS6KA2, RRAS2, SAMHD1, SHC4, SLC16A9, SLC19A2, SLC2A12, SLC4A7, SLC5A1, SLC6A6, SLC7A8, SNRK, SOS1, SOX6, SPINK1, SPOCK1, SPRED2, SRBD1, SRCIN1, SRSF6, SSMEM1, STAM, STARD13, STK33, SUCLG2, SVIL, TANC2, THRB, TIPIN, TMEM71, TMTC1, TRIM69, TTC28, TTC39C, UBE2D1, UBR4, VCL, VWA5B1, WASHC2A, WNT9A, XPR1, YBX3, ZBTB16, ZC2HC1A, ZNF106, ZNF189, ZNF208, ZNF518A, ZNF534, ZNF727, ZSCAN5A, ZYG11B

Column: NIHMS1835045-supplement-Supp_table_12_2.xlsx-PVneg_control-Gene
Genes (90): ALDH1A2, ARHGAP26, ATAD2, ATOSA, ATRNL1, BCL2, BTBD9, C14orf132, C1orf21, C5AR1, C5orf46, CBFB, CDHR3, CLSTN2, CLTCL1, CNGB1, COLQ, CPEB3, CREB5, CRIM1, CRK, CSMD1, DHRS3, DOCK5, DPYSL2, EPHA4, EXT1, FBXO42, FKBP5, FMN1, FNDC3B, FOXO3, FRMD4B, FSIP1, GABPB2, GALNT2, GAS7, GP6, GPR137C, GREB1L, IGF1R, INO80D, INPP4B, INSR, KATNIP, LPCAT2, LRRC1, MAP2, MINDY2, MORN4, NPPB, P3H2, PDLIM1, PEAK1, PGAP2, PHF21B, PKD2, PLCE1, PPARA, PPM1B, PPM1E, PTPN14, RHBDL2, RNF217, ROR1, RORA, RPRD2, RPS6KA2, RUNX2, SHC4, SLC16A9, SLC43A2, SLC6A6, SPEN, SPIN1, SPOCK1, ST3GAL4, TBC1D8, TMEM71, TPST2, TTC34, TTC39C, VCL, WIPF1, WNT9A, XPR1, ZBTB16, ZDHHC14, ZNF189, ZNF385D

Column: NIHMS1835045-supplement-Supp_table_12_2.xlsx-RBM20_control-Gene
Genes (216): ABCC8, ABHD2, ACTA1, ADGRL3, AGBL4, ALDH1A2, APPL2, ARHGAP26, ASIP, ATAD2, ATOSA, ATP2C1, ATXN7L1, B3GALNT2, BABAM2, BCL2, BICD1, BRD8, BTBD9, BTG2, C14orf132, C1QTNF7, C1orf21, C5AR1, C5orf46, CARMIL1, CBFB, CCDC6, CDHR3, CEACAM1, CES4A, CFAP70, CHST3, CLEC16A, CLTCL1, COL23A1, COLQ, COTL1, COX10, CPEB4, CREB5, CSPG4, CUX2, DAAM2, DGKH, DIAPH1, DLG1, DLGAP1, DNAI1, DOCK5, ECE1, ECHDC3, EIF2AK3, ENAH, EPB41L4B, EPHA4, ERC2, EXOC6, FAM204A, FBXW4, FEZ2, FKBP5, FLNB, FMO5, FOXO1, FOXO3, GABPB2, GALNT18, GALNT2, GAS7, GEN1, GREB1L, GRIA3, GRK3, HBA2, HBB, HERC4, HIVEP2, HLA-DMA, HMGN1, HS6ST3, HSPG2, HVCN1, IFT122, IGF1R, INPP4B, ITPR1, JAK1, KATNIP, KCNAB2, KIAA1217, KIFAP3, KLHL3, KLHL36, KLRD1, LDLRAD4, LEPR, LIPE, LMCD1, LMOD1, LRIG1, LRRC1, LYST, MAFK, MB21D2, MBOAT2, MFSD2A, MKLN1, MKNK1, MMP24OS, MPRIP, MSH4, MT-CO3, MT-CYB, MT-ND5, MTURN, MYO18B, NCKIPSD, NEB, NEURL1B, NFASC, NFATC2, NOXRED1, NPHP4, NPPB, NTRK2, OSBPL9, OTUD1, PABIR3, PABPC4, PAG1, PAK1, PALM2AKAP2, PDCD4, PDE10A, PDE3B, PDE8A, PDLIM1, PGAP2, PHF21B, PIAS1, PIP4K2A, PLCE1, PPFIA4, PPM1B, PPM1E, PPM1F, PSMA1, PSMD8, PSME4, PTPN14, PXN, RANBP17, RBL2, RHBDL2, RHOBTB1, ROR1, RORA, RPGR, RPS6KA2, RTN4, RXRG, SACS, SCGB3A2, SDK2, SH3RF3, SHOC1, SHQ1, SLC16A9, SLC1A3, SLC22A23, SLC22A5, SLC43A2, SLC44A1, SLC6A6, SLC7A2, SLC7A8, SLC9C1, SLK, SMAD3, SMC6, SNED1, SNRK, SOX9, SPINK1, SPOCK1, SRCIN1, ST3GAL4, STX2, SUCLG2, SVIL, TAF7L, TANC2, TDRD9, TENM3, TMEM71, TMTC1, TPM3, TSPYL2, UACA, UBL3, URB1, USP54, USP6NL, VCL, VTCN1, WNT9A, XPR1, YBX3, ZDHHC14, ZNF189, ZNF385D, ZNF518A, ZNF536, ZNF836, ZSWIM5

Column: NIHMS1835045-supplement-Supp_table_12_2.xlsx-TTN_control-Gene
Genes (234): ABHD2, ABTB2, ACTA1, ADAM28, ADGRL3, AKTIP, APPL2, ARHGAP26, ASIP, ATAD2, ATOSA, ATP13A3, ATP2C1, ATP6V1F, ATRNL1, B3GALNT2, B3GALT5, BABAM2, BAIAP2, BCL2, BEX1, BICD1, BMAL1, C14orf132, C1orf21, C5AR1, C5orf46, CALD1, CARMIL1, CBFB, CCDC6, CECR2, CFAP61, CHST3, CHST7, CLTCL1, COLQ, COPA, CPEB4, CREB5, CRIM1, CSGALNACT2, CUX2, DCBLD2, DDR2, DGKG, DHRS3, DIAPH1, DLG1, DLGAP4, DOCK5, DOK5, DPYSL2, EDNRA, EEF1A1, EIF2AK3, ELF1, EPB41L4B, EPHA7, EXOC6, FARP1, FBXW11, FEZ2, FKBP5, FLNB, FLNC, FNDC3B, FOXO3, FSIP1, FSTL3, GABPB2, GPHN, GPR137C, GREB1L, GRK3, GSDMB, HACL1, HBA2, HBB, HEG1, HEPH, HSPG2, IER5, IGF1R, ILDR2, INPP4B, INSR, IRS2, JAK1, JAK2, KATNIP, KCNAB2, KCNK1, KCP, KIFAP3, KLHL3, KLHL36, KLRD1, KREMEN1, LDLRAD4, LMOD1, LPIN1, LRRC1, LTBP1, MAMDC2, MAP2, MBOAT2, MEAF6, MFAP3, MFSD2A, MKNK1, MRPL33, MTM1, MTMR14, MTR, MXRA7, MYEF2, MYO18B, NCKIPSD, NEURL1B, NF2, NFE2L1, NNMT, NOVA1, NPPA, NPPB, NUAK1, OAZ2, OSBPL9, P3H2, P3H3, PAFAH2, PARP8, PCBP4, PCDH9, PDCD4, PDE3B, PDE8B, PDLIM1, PDZD2, PGAP2, PHF21B, PIAS1, PIK3IP1, PIK3R1, PIP4K2A, PLCE1, PLEKHM1, PNMT, PPM1B, PPM1E, PREPL, PRICKLE2, PRKD1, PROS1, PRRX1, PSMD8, PTPN1, PTPN14, PUM1, PXN, RANBP17, RBL2, RHOBTB1, RNF115, RNF146, RNF217, ROR1, RORA, RPL18, RPL29, RPL8, RPS3, RPS6KA2, RRAS2, RTN4, RYBP, SH3BGR, SHC4, SHQ1, SLC16A9, SLC1A3, SLC22A3, SLC35G1, SLC43A2, SLC44A1, SLC4A7, SLC6A6, SLC7A8, SLK, SMAD6, SMAD9, SORT1, SOX9, SPEN, SPINK1, SPMIP1, SPOCK1, SPRED1, SRGAP3, STK39, SUCLG2, SVIL, SYNE2, TDRD9, TENM3, TMEM71, TMTC1, TPM3, TRIM63, TRPC1, UACA, UBE3A, UBR1, UBR4, URB1, USP53, UST, VCL, WNT9A, XPO1, XPR1, YBX3, YWHAG, ZBTB16, ZDHHC14, ZMAT1, ZNF106, ZNF189, ZNF385D, ZNF483, ZNF518A, ZNF90, ZYG11B

Column: NIHMS1835045-supplement-Supp_table_44_12.xlsx-control_LMNA-Gene
Genes (6): FGF12, LRP4, SLC2A3, SRGN, THBS1, ZFP36

Column: NIHMS1835045-supplement-Supp_table_44_12.xlsx-control_PKP2-Gene
Genes (11): BLNK, CCL2, CLEC7A, FAM20A, FCGBP, SLC2A3, SPDYE2, SPP1, THBS1, VCAN, ZFP36L1

Column: NIHMS1835045-supplement-Supp_table_44_12.xlsx-control_PVneg-Gene
Genes (13): DAAM2, FGF12, FHL2, HS3ST2, LYVE1, PLTP, RCAN1, RYR2, SH3PXD2B, ST6GALNAC3, STK32B, THBS1, TMEM163

Column: NIHMS1835045-supplement-Supp_table_44_12.xlsx-control_TTN-Gene
Genes (11): CKAP2, HERC5, LRP4, MKRN3, PSIP1, RHOT2, SLC2A3, SPDYE2, SRGN, THBS1, TMSB4X

Column: NIHMS1835045-supplement-Supp_table_34_4.xlsx-control_LMNA-Gene
Genes (48): AGT, APOD, AXL, C7, CCDC196, CCL2, CD34, CDH13, CEACAM1, CFD, CLCF1, DCN, EFR3B, ENPEP, ESR2, FCN3, FHL2, GABRR2, GPR17, IGFBP5, IGFBP6, KCNJ1, KCNV2, LIN7B, LINGO2, MEOX1, MT-ND6, MYH6, NEURL1, NOCT, NRXN1, NTHL1, NTN4, PALS1, PDGFB, PFKFB2, PGCKA1, PLEKHO1, RARRES1, RHD, SLC16A4, SLC38A2, SPINT2, TECRL, TIMP1, TRIML2, UBE2J1, ZFP82

Column: NIHMS1835045-supplement-Supp_table_34_4.xlsx-control_PKP2-Gene
Genes (118): ACSL1, ADAMTS9, ARHGEF3, ASAP3, ASB2, ATP13A3, C8orf33, CALD1, CD200, CD34, CDH13, CDH2, CEACAM1, CHD4, CLIC5, COBLL1, COL18A1, CORIN, CTSC, CXCL12, CYB561D1, DAPK2, DOK5, DYSF, EBF1, EFR3B, EMCN, ENAH, EXT1, FADS3, FAM43A, FBN2, FGF12, FHL2, GIMAP7, GNAI1, GRB14, H4C3, HERC2, HMCN1, HPS3, HRH1, IGFBP7, IL33, ITPR1, KCNJ1, KDR, KITLG, KLHL4, KNOP1, LAMA4, LAP3, LGALS2, LMCD1, LPAR6, MAP3K8, MEF2C, MEOX2, MLIP, MT-CYB, MT-ND1, MT-ND3, MYH6, MYO18A, NIBAN1, NOCT, NRN1, NTN4, PALM, PDE10A, PDE1C, PDGFB, PFKFB2, PGCKA1, PHLDB2, PLA2G2A, PLCL1, PLEKHO1, PLK2, PPM1H, PPP1R10, PPP1R3B, PRICKLE1, RAB30, RAMP3, RARRES1, RASGRP3, RASSF9, RGS3, RGS5, RHD, RHOBTB1, SAT1, SCRN1, SESN3, SLC16A1, SLC38A2, SOCS3, SOX4, SPAG1, SPNS2, SPRED3, STK38L, SYNPO, TBX20, TBX3, TC2N, TECRL, TGFBI, TM4SF1, TM4SF18, TNFSF10, TPM2, TTN, TUBA1B, UBE2J1, VEGFC, ZNF608

Column: NIHMS1835045-supplement-Supp_table_34_4.xlsx-control_PVneg-Gene
Genes (35): ADRA2C, ANXA3, ATP1A2, CACNB2, CALD1, CALHM4, CD34, CDH13, CDH2, CMYA5, CXCL12, CYP4X1, FADS3, FGF12, FHL2, FHOD3, GALNT17, KLHL31, LDB3, LPAR6, MLIP, MYBPC3, MYH6, MYOM1, NRXN1, PDE4DIP, RYR2, SLC25A4, TECRL, TM4SF18, TMEM178B, TNNT2, TRDN, TTN, ZFP82

Column: NIHMS1835045-supplement-Supp_table_34_4.xlsx-control_RBM20-Gene
Genes (19): ARID5B, C3, CD34, CDH13, CDH2, CHRM3, CXCL12, FGF12, KCNJ1, NKAIN2, PDE4DIP, PLK2, PNRC1, PTCHD4, RGS5, STEAP4, THSD4, TNFSF10, ZNF22

Column: NIHMS1835045-supplement-Supp_table_34_4.xlsx-control_TTN-Gene
Genes (82): A2M, ACSM6, ACTB, ACTG1, ADAMTS9, ANXA1, ARHGEF3, ARID5B, ATP13A3, C1S, C3, C7, CALD1, CALHM4, CAVIN3, CCDC3, CCL2, CD34, CDH13, CEACAM1, CFD, COL15A1, CXCL12, DCN, EDN1, EFR3B, EMCN, ETS2, FABP4, FADS3, FAM43A, FCN3, FEZ2, GIMAP7, GNAI1, GPRC5B, HERC1, HERC2, HMCN1, IGFBP5, IGFBP7, IL15, KCNJ1, KDR, LGALS3, LMCD1, MAP3K8, MEOX1, MGST1, MYCT1, MYH6, NDNF, NEURL1, NR5A2, PALS1, PDGFB, PGCKA1, PLA2G2A, PLK2, PNRC1, PTMA, RAMP3, RASGRP3, RASSF9, RGS5, S100A6, SLC38A2, SLC9C2, SOCS3, SREBF1, STEAP4, TBX3, TIMP1, TM4SF1, TM4SF18, TNFSF10, TRIML2, UBE2J1, UNC119B, ZFP36L2, ZFP82, ZNF608

Column: NIHMS1835045-supplement-Supp_table_44_18.xlsx-LMNA_control-Gene
Genes (179): A2M, ACACB, ACSL1, ADAMTS10, ADAMTS2, ADGRG6, AIMP2, AJM1, ALCAM, ALOX15B, ANKAR, ANKRD1, ANKRD22, ANTXR1, ARID1B, ARRDC2, ARRDC3, AUH, AXL, BCL2L2, C5, CACNA1C, CACNA1D, CCDC146, CCND3, CD163, CELF2, CERS6, CHKA, CHPT1, CKM, CLEC4E, COL19A1, CPM, CRISPLD2, CSGALNACT1, DAPK1, DENND2B, DEPTOR, DOCK5, ELL2, ELMO1, EVA1C, FAM111A, FAM117B, FAR2, FGL2, FHIT, FKBP5, FMN1, FOSB, FOXN3, GAB1, GALNT2, GCLC, GFOD1, GLIS3, GNLY, GRAMD2B, GRB10, HCLS1, HECTD4, IFI44, IGF1R, INSR, IRAK3, KALRN, KCNE1, KCNMA1, KIAA0513, KLF7, KLF9, KLHL24, KLHL8, LDLRAD4, LHFPL6, LIMD1, LMO1, MAN1A1, MAN2A1, MDM2, MERTK, MITF, MLIP, MPPED2, MRPL46, MS4A4E, MYO1E, MYOM1, NCK2, NCOA4, NHSL1, NLRP1, NPPB, NUDT16, OBSCN, OGFRL1, P2RY8, PABPC4, PALD1, PAPOLG, PARP10, PDE3A, PDE3B, PDE4D, PDGFB, PDGFC, PDK4, PDZD2, PER1, PIEZO1, PIPOX, PKP2, PLCB1, PMS1, PREX1, PRKCE, PRKCH, PSMA1, PSME4, PSTPIP2, PTEN, RBMS3, RCAN1, RCSD1, RHOBTB3, RPLP2, RPS6KA2, RYR2, SAP30, SCRG1, SESN1, SH2D4A, SH3BP5, SHMT1, SIAH2, SLC1A3, SLC22A15, SLC40A1, SMAP2, SNX33, SORT1, SPATA9, SPATS2L, SRGAP1, SRGAP2, SRGAP2B, ST6GALNAC3, SUPT3H, SYCP2, SYTL1, TANC2, TARS3, TBC1D16, TBXAS1, TFCP2L1, THRA, THRB, TIMP3, TMEM236, TSC22D3, TSHR, TTN, TXNIP, UBTD2, USP24, VCAM1, WASF2, WASHC2A, WDR41, XAF1, YAF2, ZBTB16, ZC3H12C, ZC3H12D, ZDHHC14, ZFAND5, ZNF189, ZNF846

Column: NIHMS1835045-supplement-Supp_table_44_18.xlsx-PKP2_control-Gene
Genes (201): A2M, ACACB, ADGRG6, AFF3, ALCAM, ALDH3A2, ALOX15B, ANKS1A, ANTXR1, ARID1B, ARRDC2, ARRDC3, ATL1, AXL, AZIN2, BEX4, C5, CATSPERT, CCDC146, CCDC17, CCDC40, CCL4, CCL4L2, CCND3, CD163, CEBPD, CELF2, CENPE, CERS6, CHKA, CHPT1, CLEC4E, CNRIP1, CNTN6, COL19A1, CPEB3, CPM, CSGALNACT1, CTDSPL, CTTNBP2, DAAM1, DAPK1, DDIT4, DEPTOR, DGAT2L6, DIP2C, DLGAP2, DOCK5, EHBP1, ELL2, ELMO1, EVA1C, FAM111A, FAM117B, FAM153A, FAR2, FGD2, FGL2, FKBP5, FLNB, FLT3, FMN1, FOS, FOXN3, GAB1, GALNT2, GAREM1, GARNL3, GCLC, GFOD1, GLIS3, GRAMD2B, GREB1, HCLS1, HECTD4, ICA1L, IGSF21, IL11RA, IMMP2L, INSR, IRAK3, IRF2BP2, KCNE1, KCNMA1, KIAA1958, KLF12, KLF7, KLF9, KLHL24, LDLRAD4, LHFPL6, LIMD1, MAN1A1, MDM2, MEGF9, MERTK, MPPED2, MRC1, MRPL3, MS4A4A, MS4A4E, MYO1E, NBPF26, NCK2, NCOA4, NHSL1, NRCAM, OBSCN, OGFRL1, P2RY8, PALD1, PAPOLG, PARP6, PDE3B, PDE4D, PDGFC, PDK4, PER1, PIAS2, PICALM, PIEZO1, PKP2, PLEKHA1, PLEKHG1, PMS1, PPFIBP2, PRKCE, PRKCH, PRPS1, PRUNE2, PSMA1, PSME4, PSTPIP2, PTEN, PTPRG, RBMS3, RCAN1, RCSD1, RGS1, RHOB, RIN3, RPS6KA2, RUNX2, SESN1, SFXN5, SGK1, SH2D4A, SH3BP5, SHMT1, SIAH2, SIRT1, SLC15A2, SLC1A3, SLC22A23, SMAP2, SNX25, SORT1, SPATS2L, SPTLC2, SRGAP1, SRGAP2, SRGAP2B, SRGAP2C, SSH2, ST6GALNAC3, STXBP6, SUPT3H, SUSD6, TANC2, TBC1D1, TBC1D15, TBC1D16, TBXAS1, TFCP2L1, THRB, TIMP3, TMEM255B, TNFRSF21, TRIM22, TRIM7, TSC22D3, TXNIP, UBTD2, USP24, USP53, WASF2, WASHC2A, WASHC4, WDR41, WNT5B, XAF1, XG, YAF2, ZBTB16, ZCCHC14, ZDHHC14, ZFAND5, ZFP36L2, ZNF189, ZNF365, ZNF846

Column: NIHMS1835045-supplement-Supp_table_44_18.xlsx-PVneg_control-Gene
Genes (58): ABHD15, ALCAM, ARRDC2, AUH, CCND3, CELF2, CHKA, CLEC4E, CPM, CSGALNACT1, CTTNBP2, DOCK5, ELL2, ELMO1, FAM117B, FKBP5, GAB1, GCLC, GFOD1, GLIS3, HPGD, IMMP2L, INSR, LDLRAD4, MAN1A1, MERTK, MS4A4E, NHSL1, OGFRL1, PDE3B, PDE4D, PDGFB, PDGFC, PDK4, PELI1, PICALM, PRKCE, PRKCH, PSME4, PSTPIP2, SERPINI2, SH3BP5, SLC1A3, SLC40A1, SMAP2, SNX10, SPATS2L, SRGAP1, SRGAP2B, TANC2, TBXAS1, TPST1, TSC22D3, TXNIP, USP24, ZBTB16, ZC3H12D, ZNF846

Column: NIHMS1835045-supplement-Supp_table_44_18.xlsx-RBM20_control-Gene
Genes (86): A2M, ACTR5, ADAMTS10, ADAMTS2, ALOX15B, ARRDC2, B3GNT5, CCDC146, CCL3L1, CCND3, CD163, CD163L1, CEBPD, CERS6, CHKA, CLEC4E, CPM, CSGALNACT1, CXCL1, DEPTOR, ELL2, ELMO1, FAM117B, FGL2, FKBP5, FLNB, GAB1, GALNT2, GFOD1, GLIS3, GRB10, GRK4, HCLS1, HECTD4, INSR, IRAK3, KCNE1, KCNMA1, MAN1A1, MERTK, MITF, MKLN1, MPPED2, MS4A4E, MYO6, NCK2, NHSL1, NPPA, NPPB, OGFRL1, PARP4, PDE3B, PDE7B, PDGFC, PDK4, PGRMC1, PMS1, PRKCE, PRKCH, PSTPIP2, RPS6KA2, SCRG1, SDC2, SESN1, SHCBP1L, SIPA1L1, SLC1A3, SLC22A15, SMAP2, SMCHD1, SNX33, SORT1, SRGAP1, SRGAP2B, ST6GALNAC3, STAT4, TAF5L, THRB, TIMP3, TSC22D3, TXNIP, USP53, XKR3, YTHDC1, ZBTB16, ZNF846
